Paper: PMC5413110
Source: Rummagene, which extracts columns of genes from supplementary tables. Genes are given as human symbols even where the study used another organism, and not in the table's order.

Column: pgen.1006752.s003.xlsx-Foglio1-GENE_SYMBOL
Caption: after MEF2A silencing and that were also significantly modulated in SK-UT-1 cells (|FC|>1.5, p<0.05; **S3 Table**)  The 85 common MEF2-target genes.The list of the genes significantly regulated by MEF2A e MEF2D silencing in both SK-LMS-1 and SK-UT-1 cells. Values are indicated as mean fold change relative to the control. A prediction of the binding of MEF2 TFs on chromatin was done by scrutinizing all published BED files of ChIP-seq data: ENCFF148PLM, ENCFF001TXJ, GSE1499534, ENCFF139PSX, GSE1499535, ENCF001UPO, ENCFF001TXL, GSE73453, GSE61391, GSE43223. Pavis software was used for the annotation of the peaks [Huang W, Loganantharaj R, Schroeder B, Fargo D, Li L. PAVIS: A tool for Peak Annotation and Visualization. Bioinformatics. 2013;29: 3097–3099. doi:10.1093/bioinformatics/btt520].(XLSX)  Click here for additional data file
Genes (70): IL6, COL1A2, SLC7A11, PLPP3, P3H2, ALDH6A1, BCHE, NNMT, APPBP2, ITPRIPL2, CCL2, PROS1, MOXD1, ELFN2, RCAN1, ALDH2, IL1B, PLAAT4, MXRA5, FAM167A, C1RL, MXD4, CXCL6, GSTM1, SMOX, SPANXC, MT1X, MKX, ALPK2, COL5A1, MAML2, CFB, CLIP3, DHRS3, MEF2D, TAGLN, SOX4, C1S, NFKBIA, P4HA2, FSTL1, TNFAIP3, CXCL8, COL8A1, IGFBP4, CEBPD, CXXC5, SPANXB1, TGFBI, ASNS, TCEA3, RALA, SLC6A9, COL4A1, NAMPT, SEL1L3, SLC4A4, FUCA1, SDC4, TSPAN13, UBA7, MALL, SLC7A5, PDGFRA, COL1A1, EFEMP2, LIMCH1, GBP1, PTGS2, NFKBIZ

Column: pgen.1006752.s003.xlsx-Foglio2-GENE_SYMBOL
Genes (36): SLC7A5, NAMPT, RCAN1, IL1B, SMOX, PLAAT4, P3H2, PTGS2, ELFN2, SDC4, PLPP3, ASNS, UBA7, FAM167A, TNFAIP3, NNMT, MOXD1, TGFBI, NFKBIZ, SPANXC, SLC4A4, COL1A1, SLC6A9, NFKBIA, COL1A2, CFB, CXCL8, ALPK2, BCHE, CEBPD, IL6, GBP1, MAML2, CCL2, MT1X, MALL

Column: pgen.1006752.s003.xlsx-Foglio2-GENE_SYMBOL_1
Genes (34): IGFBP4, CLIP3, SPANXB1, COL5A1, MKX, P4HA2, ALDH2, PDGFRA, PROS1, CXCL6, MXD4, ITPRIPL2, MXRA5, APPBP2, CXXC5, TSPAN13, RALA, TAGLN, ALDH6A1, MEF2D, FSTL1, GSTM1, C1RL, SLC7A11, DHRS3, SOX4, SEL1L3, TCEA3, COL4A1, LIMCH1, COL8A1, EFEMP2, C1S, FUCA1

Column: pgen.1006752.s004.xlsx-Foglio1-Unnamed_1
Caption: the MEF2 binding sites in the regulatory elements of these genes are shown in **S4 Table**  Characteristics of the selected atypical and classical MEF2-target genes.(XLSX)  Click here for additional data file
Genes (9): KLF2, SMOX, CXCL8, MXD4, ALDH6A1, COL1A2, FUCA1, RHOB, ALPK2

Column: pgen.1006752.s001.xlsx-Foglio1-ACACA
Caption: highest repression of a MEF2 signature, identified in HDAC4-transformed mouse fibroblasts and described in **S1 Table**  Genes comprised in the MEF2 signature.(XLSX)  Click here for additional data file
Genes (6): CEACAM1, DYSF, BHLHE41, CYLD, CDSN, ELMO1

Column: pgen.1006752.s001.xlsx-Foglio1-FOS
Genes (7): MSLN, KLF2, MBNL2, GPNMB, KLF4, GADD45B, IRS1

Column: pgen.1006752.s001.xlsx-Foglio1-NR4A1
Genes (7): OXR1, OBSCN, PDLIM5, NR4A2, PLPP1, PCDH17, PLEKHF1

Column: pgen.1006752.s001.xlsx-Foglio1-RGS2
Genes (7): TRIB1, RHOB, SLC7A2, SPICE1, RRAD, SLC36A1, TNFRSF11B
